Source: Rummagene, which extracts columns of genes from supplementary tables. Genes are given as human symbols even where the study used another organism, and not in the table's order.

Genes (7): CD19, CD209, CD163, PTPRC, MRC1, CD14, MSR1
Column: pone.0304713.s001.pdf-0-Specificity

Paper: PMC11142701
